Paper: PMC5343902
Source: Rummagene, which extracts columns of genes from supplementary tables. Genes are given as human symbols even where the study used another organism, and not in the table's order.

Column: ijms-18-00367.nxml--Genetic_Alterations
Caption: through the identification of aberrant genes, leading to new biomarkers and therapeutic targets [2,50]. **Table 1**  Genetic abnormalities in non-small-cell lung cancer (NSCLC)Mutationp53KRASEGFRLKB1METDDR2HER2BRAFPTENPIK3CAAKT1FusionALKROS1RETAmplificationTITF-1FGFR1DeletionCDKN2A
Genes (15): FGFR1, ERBB2, BRAF, ALK, STK11, AKT1, RET, KRAS, CDKN2A, MET, EGFR, PTEN, DDR2, ROS1, PIK3CA
